Paper: PMC2989581
Source: Rummagene, which extracts columns of genes from supplementary tables. Genes are given as human symbols even where the study used another organism, and not in the table's order.

Column: bph0161-0241.nxml--Receptor
Caption: of the different established and putative LPA receptors and their ligands is shown in **Table 1**  Confirmed and putative LPA receptorLPA1LPA2LPA3LPA4/PR23/P2Y9LPA5/GPR92GPR87P2Y5P2Y10GPR35PPARγ
Genes (5): GPR35 GPR87 LPA LPAR6 P2RY10
